Paper: PMC8753133
Gene lists read by software from the paper's tables and supplementary files (Rummagene). Names were converted to human gene symbols, whatever the organism studied; row order is not kept.

Column: CAC2-42-70-s002.xlsx-Table_S1-Unnamed_1
Caption: Supporting Information  Click here for additional data file
Genes (40): ABL1, ALK, AMER1, ATR, BRAF, CBL, CDK12, CHD2, CSK, DAXX, EPHA2, ERRFI1, FANCC, FGF14, FGR, FYN, GLI3, HGF, IKZF1, JAK3, KLHL6, KMT2A, LYN, MDM4, MSH2, NEK11, NRAS, PIK3CD, PPP2R1A, PRKN, PTK6, RBM10, RUNX1T1, SMAD2, SOX2, STK11, TGFBR1, TP53, WEE1, ZNF750

Column: CAC2-42-70-s002.xlsx-Table_S1-Unnamed_2
Caption: Supporting Information  Click here for additional data file
Genes (40): ABL2, APC, ATRX, BCL2L2, BCR, BRCA1, CCND1, CDK4, CHD4, CSNK1A1, DDR1, EPHA3, ESR1, FANCD2, FGF19, FH, GABRA6, GNA11, HNF1A, IL7R, JUN, KMT2A, LZTR1, MED12, MSH6, MYC, NF1, NRG1, PAX5, PIK3CG, PRDM1, PTPN11, RET, RXRA, SMAD3, SOX9, STK24, TGFBR2, TPMT, WEE2

Column: CAC2-42-70-s002.xlsx-Table_S1-Unnamed_3
Caption: Supporting Information  Click here for additional data file
Genes (40): ACVR1B, AR, AURKA, BCL2, BCL6, BRCA2, CCN6, CCND2, CDK6, CHEK1, CTCF, DDR2, EPHA5, ETV1, FANCE, FGF23, FLCN, GATA1, GNA13, HRAS, INHBA, KAT6A, KMT2C, MAGI2, MEF2B, MST1R, NF2, NRG3, NTRK1, PBRM1, PIK3R1, PREX2, QKI, RICTOR, SDHA, SMAD4, SPEN, SUFU, TIE1, TSC1

Column: CAC2-42-70-s002.xlsx-Table_S1-Unnamed_4
Caption: Supporting Information  Click here for additional data file
Genes (40): ACVR2A, ARAF, AURKB, BCOR, BRAF, BRD4, CCND3, CDK8, CHEK2, CTNNA1, DICER1, EPHA7, ETV4, FANCF, FGF3, FLT1, GATA2, GNAQ, HSD3B1, INPP4B, KDM5A, KMT2D, MAP2K1, MEN1, MTOR, NFE2L2, NSD1, PDCD1LG2, PDGFRA, PIK3R2, PRKAR1A, RAC1, RIT1, SDHB, SMARCA2, SPOP, SYK, TMPRSS2, TSC2, WT1

Column: CAC2-42-70-s002.xlsx-Table_S1-Unnamed_5
Caption: Supporting Information  Click here for additional data file
Genes (40): ADAM29, ARFRP1, AXIN1, BCORL1, BRIP1, CCNE1, CDKN1A, CIC, CTNNB1, DNMT3A, EGFR, EPHB1, ETV5, FANCG, FGF4, FLT3, GATA3, GNAS, HSP90AA1, IRF2, KDM5C, KRAS, MAP2K2, MET, MUTYH, NFKBIA, NTRK1, PDGFRA, PKD2, PRKCI, RAD50, RAF1, RNF43, SDHC, SMARCA4, SPTA1, TAF1, TNFAIP3, TSHR, XIAP

Column: CAC2-42-70-s002.xlsx-Table_S1-Unnamed_6
Caption: Supporting Information  Click here for additional data file
Genes (40): ADGRA2, ARID1A, AXL, BCR, BTG1, CD274, CDKN1B, CRBN, CUL3, DOT1L, ERBB2, ETV1, ETV6, FANCL, FGF6, FLT4, GATA4, GRIN2A, IDH1, IRF4, KDM6A, LCK, MAP2K4, MITF, MYB, NKX2-1, NTRK2, PDGFRB, PLA2G1B, PRKDC, RAD51, RARA, ROCK1, SDHD, SMARCB1, SRC, TBX3, TNFRSF14, TYK2, XPO1

Column: CAC2-42-70-s002.xlsx-Table_S1-Unnamed_7
Caption: Supporting Information  Click here for additional data file
Genes (40): AKT1, ARID1B, BAP1, BIRC5, BTK, CD79A, CDKN2A, CREBBP, CXCR4, DPYD, ERBB3, ETV4, EZH2, FAS, FGFR1, FOXL2, GATA6, GRM3, IDH2, IRS2, KDR, LIMK1, MAP3K1, MLH1, MYC, NOTCH1, NTRK3, PDK1, PLCG2, PRSS8, RAF1, RET, ROCK2, SETD2, SMO, SRMS, TCF7L2, TNFSF11, U2AF1, YES1

Column: CAC2-42-70-s002.xlsx-Table_S1-Unnamed_8
Caption: Supporting Information  Click here for additional data file
Genes (39): AKT2, ARID2, BARD1, BLK, CD79B, CDKN2B, CRKL, CYLD, EGF, EMSY, ERBB4, ETV5, FAM135B, FAT1, FGFR2, FOXP1, GID4, GSK3B, IGF1R, ITK, KEAP1, LMO1, MAP4K5, MPL, MYCL, NOTCH2, NUP93, PIK3C2B, PMS2, PTCH1, RANBP2, ROS1, SF3B1, SNCAIP, STAG2, TEK, TNK2, UGT1A1, ZBTB2

Column: CAC2-42-70-s002.xlsx-Table_S1-Unnamed_9
Caption: Supporting Information  Click here for additional data file
Genes (40): AKT3, ASXL1, BCL2, BLM, CARD11, CDC73, CDKN2C, CRLF2, CYP2C19, EGFR, ERCC1, ETV6, FBXW7, FGFR3, FRS2, GLI1, H3-3A, IGF2, JAK1, KEL, LRP1, MCL1, MRE11, MYCN, NOTCH3, PAK3, PIK3CA, POLD1, PTEN, RARA, RPTOR, SIK1, SOCS1, STAT3, TENT5C, TERT, TMPRSS2, TOP1, VEGFA, ZNF217

Column: CAC2-42-70-s002.xlsx-Table_S1-Unnamed_10
Caption: Supporting Information  Click here for additional data file
Genes (39): ALK, ATM, BCL2L1, BMX, CBFB, CDH1, CEBPA, CSF1R, CYP2D6, EP300, ERG, EWSR1, FANCA, FGF10, FGFR4, FUBP1, GLI2, HCK, IKBKE, JAK2, KIT, LRP1B, MDM2, MS4A1, MYD88, NPM1, PALB2, PIK3CB, POLE, PTK2, RB1, RUNX1, SLIT2, SOX10, STAT4, TET2, TOP2A, VHL, ZNF703

Column: CAC2-42-70-s002.xlsx-Table_S2-Unnamed_1
Caption: Supporting Information  Click here for additional data file
Genes (40): ABCB11, ALK, APC, ATRX, BMP5, CBLB, CDK7, CIC, CTNNB1, DDX10, EIF4A2, ERBB3, EZH2, FAT1, FOXP1, GNAQ, HEY1, HFM1, IDH1, KDM6A, LMO1, MGA, MUS81, NFE2L2, NTHL1, PDCD1LG2, PLXNB1, POLQ, PRKACA, RAD23A, RARA, RBM10, RICTOR, RUNX1T1, SHOC2, SOX2, TCF3, TOP2A, UBE2T, XRCC2

Column: CAC2-42-70-s002.xlsx-Table_S2-Unnamed_2
Caption: Supporting Information  Click here for additional data file
Genes (40): ABI1, APEX1, AURKA, BMPR1A, BRAF, CCDC6, CDK8, CIITA, CTNND2, DDX3X, ELANE, ERBB4, EZR, FAT4, FRK, GNAS, HGF, IDH2, KDR, KIT, LRP1B, MGMT, MUTYH, NAB2, NFIB, NTRK1, PDGFB, PML, POT1, PRKAR1A, RAD23B, RBX1, RIF1, RXRA, SHPRH, SOX9, TCF7L2, TOP3A, UBE2V2, XRCC3

Column: CAC2-42-70-s002.xlsx-Table_S2-Unnamed_3
Caption: Supporting Information  Click here for additional data file
Genes (40): ABL1, APEX2, AXIN1, BRAF, CCNB1IP1, CDKN1A, CLIP1, CTR9, DDX5, ELF3, ERC1, FAAP100, FBXW7, FGFR1, FRS2, GPC3, HIF1A, IGF1R, KEAP1, KMT2A, LZTR1, MITF, MYB, NFKBIA, NTRK2, PDGFRA, PMS1, POU2AF1, PRKCH, RAD50, RDM1, RIT1, SBDS, SLC25A13, SPEN, SS18, TCL1A, TOP3B, UNG, XRCC4

Column: CAC2-42-70-s002.xlsx-Table_S2-Unnamed_4
Caption: Supporting Information  Click here for additional data file
Genes (39): ABRAXAS1, APLF, AXIN2, BRCA1, CCND1, CDKN1B, CLK2, CUL1, DDX6, ELF4, ERCC1, FAAP20, FEN1, FGFR2, FUBP1, GRB2, HIP1, IGF2, KIT, MAD2L2, MLH1, MYB, MYC, NHEJ1, NTRK3, PDGFRB, PMS2, POU5F1, PRKDC, RAD51, RECQL, RMI1, SDC4, SLC29A1, SPO11, TDG, TOPBP1, UROD, XRCC5

Column: CAC2-42-70-s002.xlsx-Table_S2-Unnamed_5
Caption: Supporting Information  Click here for additional data file
Genes (39): ACKR3, APOBEC3B, AXL, BRCA2, CCND2, CDKN1C, CLTCL1, CUL3, DICER1, ELK4, ERCC2, FAAP24, FES, FGFR3, FUS, GREM1, H3C2, IKBKE, KLF4, MAP2K1, MLH3, MYCL, NHP2, NOTCH2, NUDT1, PDPK1, PNKP, PPARG, PRPF19, RAD51B, RECQL4, RMI2, SDHA, SLC34A2, SPOP, TDP1, TP53, USP1, XRCC6

Column: CAC2-42-70-s002.xlsx-Table_S2-Unnamed_6
Caption: Supporting Information  Click here for additional data file
Genes (39): ACSL3, APTX, B2M, BRD4, CCND3, CDKN2A, CNBP, CUL4A, DIS3, ELL, ERCC3, FAH, FGF19, G6PD, GRIN2A, HLA-A, IKZF1, KMT2A, MAP2K2, MLLT3, MYCN, NKX2-1, NTRK1, NUP93, PDGFRB, PER1, POLB, PPM1D, PRSS1, RAD51C, RECQL5, RNF168, SDHAF2, SLC45A3, SPRED1, TDP2, TP53BP1, USP6, YAP1

Column: CAC2-42-70-s002.xlsx-Table_S2-Unnamed_7
Caption: Supporting Information  Click here for additional data file
Genes (39): ACVR1, AR, BAP1, BRIP1, CCNE1, CD74, CDKN2B, CNOT3, CUL5, DIS3L2, ELOA, ERCC4, FAM135B, FGF3, GALNT12, GSK3B, HLA-B, IL6ST, KMT2C, MAP2K4, MLST8, MYD88, NME1, NTRK2, OGG1, PER2, POLD1, PPP2R1A, PSIP1, RAD51D, RET, RNF213, SDHB, SLIT2, SPRTN, TEAD2, TP63, USP8, ZBTB16

Column: CAC2-42-70-s002.xlsx-Table_S2-Unnamed_8
Caption: Supporting Information  Click here for additional data file
Genes (39): ACVR1B, ARAF, BARD1, BTG1, CCNH, CDKN2C, COL7A1, CUX1, DKC1, EME1, ERBB2, ERCC5, FAM47C, FGF4, GAS7, GSTT1, HLA-C, IL7R, KMT2D, MAP3K1, MMS19, MYOD1, NONO, PAK1, PER3, POLD3, PPP2R2A, PTCH1, RAD52, RET, REV1, RNF4, SDHC, SLX1A, SPTA1, TELO2, TRAF7, UVSSA, ZFHX3

Column: CAC2-42-70-s002.xlsx-Table_S2-Unnamed_9
Caption: Supporting Information  Click here for additional data file
Genes (39): ACVR2A, AREG, BAZ1A, BTK, CCNO, CDX2, CRBN, CXCR4, DMC1, EME2, ERBB4, ERCC6, FAN1, FGFR1, GATA1, GTF2H1, HLTF, INPP4B, KNL1, MAPK1, MNAT1, NAB2, NOP10, PALB2, PHF6, POLD4, PPP4R1, PTEN, RAD54B, REV3L, RNF43, ROS1, SDHD, SLX4, SRC, TERT, TREX1, VEGFA, ZNF217

Column: CAC2-42-70-s002.xlsx-Table_S2-Unnamed_10
Caption: Supporting Information  Click here for additional data file
Genes (39): AEN, ARHGAP5, BCL10, BUB1B, CD274, CEBPA, CREB3L1, CYLD, DNM2, EMSY, ERCC8, FANCA, FGFR2, FGFR4, GATA2, GTF2H3, HMBS, IRS2, KRAS, MAX, MPG, NABP2, NOTCH1, PARP1, PHOX2B, POLE, PPP4R2, PTK2, RAD54L, RFC1, RNF8, SEM1, SMAD2, SRGAP3, TET1, TMPRSS2, TREX2, VHL, ZNF479

Column: CAC2-42-70-s002.xlsx-Table_S2-Unnamed_11
Caption: Supporting Information  Click here for additional data file
Genes (39): AFF3, ARID1A, BCL11A, BCR, CACNA1D, CD79A, CENPS, CREB3L2, CYP17A1, DNMT1, ENDOV, EREG, FANCB, FGFR3, FLT3, GATA3, GTF2H4, HMGA2, ITGAV, LASP1, MBD4, MPL, NBN, NOTCH2, PARP2, PICALM, POLE2, PPP4R3A, PTK6, RAD54L2, RFC2, ROS1, SERPINA1, SMAD3, SRSF2, TET2, TRIM37, WAS, ZNF703

Column: CAC2-42-70-s002.xlsx-Table_S2-Unnamed_12
Caption: Supporting Information  Click here for additional data file
Genes (39): AFF4, ARID1B, BCL11B, CALR, CD79B, CENPX, CREBBP, CYSLTR2, DNMT3A, EP300, ERF, ETV5, FANCC, FGFR4, GBA1, GTF2H5, HMGB1, ITK, JAK2, LATS1, MCL1, MPLKIP, NCOA3, NOTCH3, PARP3, PIK3CA, POLE3, PPP4R3B, PTPN11, RAD9A, RFC3, RPA1, SERPINB3, SMAD4, SRY, TFE3, TSC1, WDR48, ZNF750

Column: CAC2-42-70-s002.xlsx-Table_S2-Unnamed_13
Caption: Supporting Information  Click here for additional data file
Genes (39): AKT1, ARID2, BCL2, CAMTA1, CDC73, CETN2, CRKL, DAXX, DNTT, EPAS1, ERRFI1, EWSR1, FANCD2, FH, GEN1, H2AX, HNF1A, JAK1, LATS2, MDC1, MRE11, NCOR1, NOTCH4, NUTM1, PARP4, PIK3CB, POLE4, PPP4R4, PTPN13, RAD9B, RFC4, RPA2, SETBP1, SMARCA1, STAG2, TGFBR1, TSC2, WIF1, ZNRF3

Column: CAC2-42-70-s002.xlsx-Table_S2-Unnamed_14
Caption: Supporting Information  Click here for additional data file
Genes (37): AKT2, ARNT, BCL2L1, CANT1, CDH1, CHAF1A, CRLF2, DCLRE1A, DOCK8, EPCAM, ESR1, FANCE, FHIT, GFI1, H3-3A, HNRNPA2B1, JAK2, LCK, MDM2, MSH2, NCOR2, NPM1, PAX3, PDGFRA, PIK3CD, POLG, PPP6C, PTPRD, RAF1, RFC5, RPA3, SETD2, SMARCA2, STAT3, TGFBR2, TSHR, WRN

Column: CAC2-42-70-s002.xlsx-Table_S2-Unnamed_15
Caption: Supporting Information  Click here for additional data file
Genes (38): AKT3, ASXL1, BCL6, CARD11, CDH10, CHD1, CRNKL1, DCLRE1B, DROSHA, EPHA2, ETNK1, FANCF, FLCN, GJB2, HDAC1, HOOK3, JAK3, LEF1, MDM4, MSH3, NDRG1, NRAS, PAX5, PAX7, PIK3R1, POLH, PRCC, PTPRT, RAF1, RANBP2, RFWD3, RPA4, SETMAR, SMARCA4, STK11, THBS2, TSPAN31, WT1

Column: CAC2-42-70-s002.xlsx-Table_S2-Unnamed_16
Caption: Supporting Information  Click here for additional data file
Genes (38): ALK, ATM, BCOR, CARS1, CDH11, CHD2, CRTC1, DCLRE1C, DUT, EGFR, EPHA3, ETV6, FANCG, FLT1, FUS, GLI1, HDAC2, HOXA11, JMJD1C, LIFR, MECOM, MSH4, NEIL1, NRG1, PAX7, PIK3R2, POLI, PRDM1, QKI, RAP1GDS1, RGS7, RPS6KA3, SF3B1, SMARCB1, SUFU, TIMELESS, TYK2, XAB2

Column: CAC2-42-70-s002.xlsx-Table_S2-Unnamed_17
Caption: Supporting Information  Click here for additional data file
Genes (38): ALKBH2, ATP1A1, BCORL1, CASP8, CDK12, CHD4, CRTC3, DDB1, EBF1, EPHA7, ETV1, EWSR1, FANCI, FLT3, GLI2, HELQ, HOXB13, JUN, LIG1, MED12, MSH5, NEIL2, NRG3, PAX8, PDGFB, PIK3R3, POLK, PRDM16, RAC1, RARA, RHBDF2, RPS6KB1, SFPQ, SMO, SUZ12, TMEM127, U2AF1, XPA

Column: CAC2-42-70-s002.xlsx-Table_S2-Unnamed_18
Caption: Supporting Information  Click here for additional data file
Genes (38): ALKBH3, ATP2B3, BIRC3, CBFA2T3, CDK2, CHEK1, CSF1R, DDB2, EED, EPHB1, ETV4, EXO1, FANCL, FLT4, GLI3, HES1, HRAS, KCNJ5, LIG3, MEF2B, MSH6, NEIL3, NSD2, PBRM1, PEDS1, PIM1, POLL, PRDM9, RAD1, RASA1, RHEB, RPTOR, SGK1, SMUG1, SYK, UBE2A, XPC, YWHAE

Column: CAC2-42-70-s002.xlsx-Table_S2-Unnamed_19
Caption: Supporting Information  Click here for additional data file
Genes (38): AMER1, ATR, BIRC5, CBFB, CDK4, CHEK2, CSF3R, DDIT3, EGFR, EPS15, ETV6, EXT1, FANCM, FOXA1, GNA11, HEY1, HUS1, KDM5A, LIG4, MEN1, MTAP, NF1, NSD3, PCDH9, PLCG2, POLM, PREX2, RAD18, RB1, RHOA, RRM2B, SH2B3, SOCS1, TBL1XR1, TFE3, TMPRSS2, UBE2B, XPO1

Column: CAC2-42-70-s002.xlsx-Table_S2-Unnamed_20
Caption: Supporting Information  Click here for additional data file
Genes (37): ANK1, ATRIP, BLM, CBL, CDK6, CHIC2, CTCF, DDR2, EIF3E, ERBB2, EXT2, FAS, FOXL2, GNA13, HFE, HUS1B, KDM5C, LMNA, MET, MTOR, NF2, NR4A3, NT5C2, PCNA, PLXNA1, POLN, PRF1, RAD21, RBBP8, RHOH, RUNX1, SH2D1A, SOS1, TBX3, TNFAIP3, UBE2N, XRCC1

Column: CAC2-42-70-s002.xlsx-Table_S3-Table_S3_The_209_DDR_genes_involved_in_specific_DNA_damage_repair_pathways_contained_in_our_NGS_panels
Caption: Supporting Information  Click here for additional data file
Genes (43): APEX1, APEX2, APLF, APTX, FEN1, HMGB1, LIG1, LIG3, MBD4, MPG, MUTYH, NEIL1, NEIL2, NEIL3, NTHL1, OGG1, PARP1, PARP2, PARP3, PARP4, PCNA, PNKP, POLB, POLD1, POLD3, POLD4, POLE, POLE2, POLE3, POLE4, POLK, POLL, RFC1, RFC2, RFC3, RFC4, RFC5, SMUG1, TDG, TDP1, UNG, WRN, XRCC1

Column: CAC2-42-70-s002.xlsx-Table_S3-Unnamed_1
Caption: Supporting Information  Click here for additional data file
Genes (46): CCNH, CDK7, CETN2, CUL3, CUL4A, CUL5, DDB1, DDB2, ERCC1, ERCC2, ERCC3, ERCC4, ERCC5, ERCC6, ERCC8, GTF2H1, GTF2H3, GTF2H4, GTF2H5, LIG1, MNAT1, NR1H2, PCNA, POLD1, POLD3, POLD4, POLE, POLE2, POLE3, POLE4, RAD23A, RAD23B, RBX1, RFC1, RFC2, RFC3, RFC4, RFC5, RPA1, RPA2, RPA3, RPA4, UVSSA, XAB2, XPA, XPC

Column: CAC2-42-70-s002.xlsx-Table_S3-Unnamed_2
Caption: Supporting Information  Click here for additional data file
Genes (26): EXO1, HMGB1, LIG1, MLH1, MLH3, MRC1, MSH2, MSH3, MSH4, MSH5, MSH6, PCNA, PMS1, PMS2, POLD1, POLD3, POLD4, RFC1, RFC2, RFC3, RFC4, RFC5, RPA1, RPA2, RPA3, RPA4

Column: CAC2-42-70-s002.xlsx-Table_S3-Unnamed_3
Caption: Supporting Information  Click here for additional data file
Genes (38): BARD1, BLM, BRCA1, BRCA2, BRIP1, ERCC1, ERCC4, FAAP100, FAAP20, FAAP24, FAN1, FANCA, FANCB, FANCC, FANCD2, FANCE, FANCF, FANCG, FANCI, FANCL, FANCM, HELQ, HES1, MAD2L2, PALB2, RAD51, RAD51C, RMI1, RMI2, SLX1A, SLX4, TELO2, TOP3A, TOP3B, UBE2T, USP1, WDR48, XRCC2

Column: CAC2-42-70-s002.xlsx-Table_S3-Unnamed_4
Caption: Supporting Information  Click here for additional data file
Genes (66): BARD1, BLM, BRCA1, BRCA2, BRIP1, DMC1, EME1, EME2, ERCC1, EXO1, FANCM, FEN1, GEN1, H2AX, HELQ, HFM1, HR, LIG1, MRE11, MUS81, NBN, PALB2, PARP1, PARP2, PCNA, POLD1, POLD3, POLD4, POLH, POLQ, PPP4R1, PPP4R2, PPP4R4, RAD50, RAD51, RAD51B, RAD51C, RAD51D, RAD52, RAD54B, RAD54L, RBBP8, RDM1, RECQL, RECQL4, RECQL5, RFC1, RFC2, RFC3, RFC4, RFC5, RMI1, RMI2, RPA1, RPA2, RPA3, RPA4, SLX1A, SLX4, SPO11, TOP3A, TOP3B, TP53BP1, WRN, XRCC2, XRCC3

Column: CAC2-42-70-s002.xlsx-Table_S3-Unnamed_5
Caption: Supporting Information  Click here for additional data file
Genes (21): DCLRE1C, DNTT, LIG4, MRE11, NBN, NHEJ1, PARP1, PARP3, PNKP, POLB, POLL, POLM, PRKDC, RAD50, RIF1, RNF168, RNF8, TP53BP1, XRCC4, XRCC5, XRCC6

Column: CAC2-42-70-s002.xlsx-Table_S3-Unnamed_6
Caption: Supporting Information  Click here for additional data file
Genes (21): FUS, HLTF, MAD2L2, PCNA, POLB, POLH, POLI, POLK, POLM, POLN, POLQ, RAD18, REV1, REV3L, SHPRH, UBE2A, UBE2B, UBE2N, UBE2V2, USP1, WDR48

Column: CAC2-42-70-s002.xlsx-Table_S3-Unnamed_8
Caption: Supporting Information  Click here for additional data file
Genes (35): AEN, ATM, ATR, ATRIP, ATRX, CHAF1A, CHEK1, CHEK2, CLK2, DCLRE1A, DCLRE1B, DUT, ENDOV, HUS1, IDH1, MDC1, MPLKIP, NABP2, PER1, POLG, PRPF19, PTEN, RAD1, RAD9A, RAD9B, RIF1, RNF4, SETMAR, SLX4, SMARCA4, SPRTN, TDP2, TOPBP1, TREX1, TREX2
